Paper: PMC11491349
Gene lists read by software from the paper's tables and supplementary files (Rummagene). Names were converted to human gene symbols, whatever the organism studied; row order is not kept.

Column: DataSheet1.docx-2-Gene
Genes (7): HOXC9 ZAR1 HOXB13 PITX2 CD70 HOXA3 NKX6-3
